Gene lists read by software from the paper's tables and supplementary files (Rummagene). Names were converted to human gene symbols, whatever the organism studied; row order is not kept.

Genes (5): ASNS GAD1 IL6 GLS GAPDH
Column: foods-13-01842.nxml-Table_1-Gene

Paper: PMC11202924
